Paper: PMC8044954
Gene lists read by software from the paper's tables and supplementary files (Rummagene). Names were converted to human gene symbols, whatever the organism studied; row order is not kept.

Column: Table_1.XLSX-Sheet1-Unnamed_0
Caption: to screen out CCRGs that were significantly related to survival, resulting in 801 genes (**Supplementary Table 1**)  Details of 801 CCRGs in LUAC  Click here for additional data file
Genes (799): ABCE1, ABCF2, ACAT2, ACLY, ACOT7, ACP1, ACTL6A, ACTR6, ACYP1, ADA, ADISSP, ADNP, ADRM1, ADSL, AGPAT5, AGPS, AHCY, AHSA1, ALG8, AMD1, ANAPC5, ANP32B, ANP32E, AP2M1, APEX1, APOB, APOBEC3B, ARHGAP11A, ARL6IP1, ARMC1, ARPC1A, ASF1B, ASGR2, ASNS, ASPM, ATAD2, ATG5, ATIC, ATP1B3, AURKA, AURKB, BANF1, BARD1, BCAS2, BCCIP, BCL2L11, BEX1, BIRC5, BLM, BNIP3, BPNT2, BRAP, BRCA1, BRCA2, BRIP1, BSG, BUB1, BUB1B, BUB3, BYSL, BZW1, BZW2, C17orf75, C1QBP, C6orf120, C9orf40, C9orf78, CACYBP, CAD, CALU, CASP8AP2, CBLL1, CBS, CBX1, CBX5, CCDC59, CCDC90B, CCNA2, CCNB1, CCNB1IP1, CCNB2, CCNE1, CCNE2, CCNF, CCT2, CCT3, CCT4, CCT5, CCT6A, CCT7, CCT8, CDC20, CDC25A, CDC25C, CDC5L, CDC6, CDC7, CDCA3, CDCA4, CDCA8, CDH2, CDK2, CDK4, CDKN2C, CDKN3, CDT1, CEBPG, CENPA, CENPE, CENPF, CENPI, CENPM, CEP152, CEP55, CEP76, CHAF1A, CHAF1B, CHCHD3, CHEK1, CHEK2, CHORDC1, CIAO1, CIZ1, CKAP2, CKAP5, CKS1B, CKS2, CLGN, CLNS1A, CLPB, CLPX, CMAS, CNBP, COCH, COL9A3, COMMD4, COPS3, COPS5, COPS6, COPS8, COQ3, CORO1C, COX5A, COX6C, COX7B, CPSF4, CPSF6, CS, CSE1L, CSK, CSNK2A1, CSNK2B, CSRP2, CSTF1, CSTF2, CSTF3, CTNNAL1, CTNNBL1, CYC1, CYCS, DARS2, DAZAP1, DBF4, DCK, DDX1, DDX10, DDX18, DDX21, DEK, DENR, DEPDC1, DGUOK, DHCR7, DHFR, DHRS2, DLAT, DLD, DNAJC6, DNAJC9, DNM1L, DNMT1, DNMT3B, DONSON, DPM1, DR1, DRAP1, DRG1, DSP, DTL, DTYMK, DUS4L, DUSP9, DUT, DYNLL1, E2F1, E2F6, E2F8, ECT2, EED, EEF1E1, EIF1AX, EIF2B1, EIF2B2, EIF2S1, EIF4E, EIF4E2, EIF4EBP1, EIF4H, EIF5, EIF5B, ELAVL1, ELOVL2, ELOVL4, ELOVL6, ELP4, EMG1, ENO1, ENY2, ERH, ESPL1, ETF1, ETFA, EWSR1, EXO1, EXOSC2, EXOSC5, EXOSC8, EXOSC9, EZH2, FADS2, FAF1, FANCA, FANCE, FANCG, FANCL, FBL, FBXO17, FBXO5, FDPS, FEN1, FH, FIP1L1, FIRRM, FKBP10, FKBP3, FKBP4, FOSL1, FOXD1, FOXM1, FOXRED2, FSCN1, FSD1, FST, FXR1, GBE1, GCSH, GEMIN6, GGH, GLDC, GLMN, GLO1, GLRX2, GLRX5, GMNN, GMPS, GNAI3, GNB1, GNL2, GOLT1B, GPI, GPR19, GPS1, GPSM2, GSS, GTF2A2, GTF2E1, GTPBP4, GTSE1, HAT1, HBZ, HDAC1, HDAC2, HDGF, HEATR1, HELLS, HIRA, HMBS, HMGA1, HMGA2, HMGB1, HMGB2, HMGCR, HMGN2, HMMR, HOXA1, HPRT1, HSP90AA1, HSP90AB1, HSPA14, HSPA4L, HSPBP1, HSPD1, HSPE1, HTRA2, IDH3A, IGF2BP3, ILF2, IMMT, IMPDH2, INSIG1, IPO4, ISCA1, ITGB1BP1, ITGB3BP, KCMF1, KHDRBS1, KIF11, KIF14, KIF15, KIF18A, KIF20A, KIF23, KIF2C, KIF4A, KIFC1, KLHL7, KLRC3, KNTC1, KPNA2, KPNB1, L1CAM, LAS1L, LBR, LDHA, LDHB, LIG1, LMNB1, LMNB2, LOX, LRFN4, LRP8, LRPPRC, LRRC42, LSM1, LSM12, LSM2, LSM3, LSM4, LSM6, LSM7, LSM8, MAD2L1, MAGEA1, MAGEA12, MAGEA6, MAP6D1, MAPK6, MAPKAPK5, MAPRE1, MCM10, MCM2, MCM3, MCM4, MCM5, MCM6, MCM7, MDC1, MDH1, MDH2, MEA1, MELK, MEST, MIF, MKI67, MLF2, MLLT11, MMD, MPHOSPH9, MRPL12, MRPL13, MRPL15, MRPL16, MRPL18, MRPL19, MRPL2, MRPL22, MRPL3, MRPL35, MRPL39, MRPL42, MRPL48, MRPL9, MRPS12, MRPS15, MRPS16, MRPS17, MRPS2, MRPS22, MRPS28, MRPS30, MRPS33, MSH2, MSH6, MTCH2, MTF2, MTFR1, MTHFD1, MTHFD2, MTIF2, MTMR2, MXD3, MYB, MYBL2, MYC, NARS2, NCAPG2, NCBP2, NDUFA9, NDUFAB1, NDUFB5, NDUFB6, NDUFS1, NDUFS6, NEIL3, NEK2, NETO2, NIF3L1, NMD3, NME1, NMT1, NMU, NOC3L, NOC4L, NOL11, NOLC1, NONO, NRAS, NUCLEOLIN, NUDC, NUDT1, NUDT15, NUDT21, NUP107, NUP153, NUP155, NUP188, NUP205, NUP210, NUP37, NUP43, NUP62, NUP85, NUP88, NUP93, NUSAP1, NUTF2, NXT1, ODF2, OIP5, PA2G4, PAFAH1B3, PAICS, PAK1IP1, PANK2, PARP1, PARP2, PAXIP1, PBK, PCBP2, PCCB, PCMT1, PCNA, PDAP1, PDCD10, PDCD2, PDCD5, PDK1, PDSS1, PES1, PFAS, PFDN2, PFN2, PGAM1, PGK1, PHB1, PHB2, PHGDH, PIK3R4, PITX1, PKMYT1, PLK1, PLK4, PLOD2, PLOD3, PMAIP1, PNMA1, POLA1, POLA2, POLD1, POLD2, POLD3, POLE, POLE2, POLE3, POLQ, POLR1G, POLR2D, POLR2F, POLR2G, POLR2H, POLR2J, POLR3G, POP7, POT1, PPAT, PPFIA4, PPID, PPIF, PPIH, PPM1G, PPME1, PPP1CC, PPP1R14B, PRAME, PRC1, PRDX6, PREB, PRIM1, PRKDC, PRMT1, PRMT3, PRMT5, PRPF19, PRPF4, PRPS1, PRR3, PSAT1, PSIP1, PSMA3, PSMA4, PSMA5, PSMA7, PSMB1, PSMB2, PSMB5, PSMB6, PSMB7, PSMC3, PSMC3IP, PSMC4, PSMC5, PSMD1, PSMD12, PSMD14, PSMD2, PSMD3, PSMD6, PSMD7, PSMD8, PSME3, PSME4, PSPH, PSRC1, PTBP1, PTDSS1, PTGES2, PTGES3, PTRH2, PTS, PTTG1, PUS1, PUS7, PWP1, PXMP2, PYGL, R3HDM1, RAB3B, RABGGTB, RAC3, RACGAP1, RAD21, RAD23B, RAD51AP1, RAD51C, RAD54B, RAD54L, RAE1, RALA, RANBP1, RANGAP1, RBBP7, RBL1, RBM12, RBM15, RBM28, RCC1, RCN2, RECQL, RECQL4, REXO4, RFC2, RFC3, RFC4, RFC5, RFWD3, RIF1, RMI1, RNASEH2A, RNF126, RNF138, RNF7, RPA1, RPA3, RPE, RPIA, RPL39L, RPP30, RPP40, RRM1, RRM2, RRS1, RSL1D1, RUVBL1, RUVBL2, SAC3D1, SACS, SAE1, SCD, SEC23A, SEC61G, SEH1L, SEPHS1, SERBP1, SERPINE1, SERPINE2, SET, SF3B2, SF3B3, SFPQ, SFXN1, SHCBP1, SHMT2, SIAH2, SKP2, SLBP, SLC16A1, SLC1A5, SLC25A10, SLC25A13, SLC25A15, SLC25A3, SLC25A40, SLC27A5, SLC38A1, SLC39A14, SLC39A6, SLC3A2, SLC5A6, SLC6A15, SLC6A8, SLC7A5, SMC2, SMC4, SMNDC1, SMS, SMU1, SNAPC1, SNCA, SNRPA, SNRPA1, SNRPB, SNRPB2, SNRPC, SNRPD1, SNRPD2, SNRPD3, SNRPE, SNRPF, SNRPG, SPAG5, SPATA2, SPC25, SRM, SSB, SSBP1, SSR1, SSRP1, STC2, STIL, STIP1, STMN1, STOML2, STRAP, SUPT16H, SUV39H1, SV2A, SYNGR3, TACC3, TAF5, TAF6, TBCA, TBPL1, TCOF1, TDP1, TEAD4, TEX10, TFAM, TFAP2A, TFDP2, TFRC, THOP1, TIMELESS, TIMM13, TIMM17A, TIMM44, TIMM8A, TK1, TMEM106C, TMEM38B, TMPO, TNPO3, TOMM40, TOP2A, TOPBP1, TPD52L2, TPI1, TPRKB, TPX2, TRAIP, TRIB3, TRIM28, TRIM37, TRIP13, TRMT5, TROAP, TRRAP, TSN, TTF2, TTK, TTLL4, TUBB, TUBB2B, TUBB3, TUBD1, TUBG1, TWSG1, TYMS, U2AF1, UBA2, UBAP2L, UBE2A, UBE2C, UBE2E3, UBE2M, UBE2N, UBE2S, UBE2V2, UCHL3, UCHL5, UMPS, UNG, UQCRC1, UQCRFS1, USP1, USP39, VANGL1, VBP1, VDAC1, VDAC2, VPS33B, VRK1, WASF1, WBP11, WDHD1, WDR12, WDR18, WDR43, WDR76, WDR77, XPO1, XPOT, XRCC3, XRCC5, YARS2, YBX1, YEATS2, YEATS4, YES1, YKT6, YME1L1, YWHAB, YWHAE, YWHAQ, YWHAZ, ZC3H15, ZIC1, ZNHIT3, ZWILCH, ZWINT

Column: Table_2.XLSX-Sheet1-symbol
Caption: expression in the TCGA LUAC data set, we screened out 148 differentially expressed CCRGs (**Supplementary Table 2**)  Details of 148 LUAC-specific CCRGs in LUAC  Click here for additional data file
Genes (148): APOBEC3B, ARHGAP11A, ASF1B, ASPM, ATAD2, ATP1B3, AURKA, AURKB, BIRC5, BLM, BRIP1, BUB1, BUB1B, CCNA2, CCNB1, CCNB2, CCNE1, CCNE2, CCNF, CDC20, CDC25A, CDC25C, CDC6, CDCA3, CDCA8, CDH2, CDKN3, CDT1, CENPA, CENPE, CENPF, CENPI, CENPM, CEP55, CHAF1B, CHEK1, CKS1B, CLGN, COCH, CORO1C, CTNNAL1, DEPDC1, DHRS2, DNMT3B, DSP, DTL, DUSP9, E2F8, ECT2, ESPL1, ETF1, EXO1, EZH2, FANCA, FIRRM, FKBP10, FOSL1, FOXM1, GLDC, GTSE1, HELLS, HMGA1, HMGA2, HMGCR, HMMR, IGF2BP3, INSIG1, KIF11, KIF14, KIF15, KIF20A, KIF23, KIF2C, KIF4A, KIFC1, KNTC1, KPNA2, LMNB1, MAD2L1, MAGEA1, MAGEA12, MAGEA6, MCM10, MCM2, MCM4, MELK, MKI67, MYBL2, NCAPG2, NEIL3, NEK2, NME1, NMU, NUSAP1, OIP5, PAFAH1B3, PAICS, PBK, PDK1, PITX1, PKMYT1, PLK1, PLK4, PLOD2, POLE2, PPAT, PPP1R14B, PRAME, PRC1, PSAT1, PSIP1, PTTG1, RAC3, RAD51AP1, RAD54L, RALA, RCC1, RECQL4, RFC4, RPL39L, RRM2, SCD, SERPINE1, SHCBP1, SLC25A10, SLC6A8, SLC7A5, SPAG5, SPC25, STIL, SYNGR3, TEAD4, TFAP2A, TFRC, TIMELESS, TK1, TOP2A, TPX2, TRAIP, TRIP13, TROAP, TTK, TUBB2B, TUBB3, TYMS, UBE2C, WDHD1, ZWINT
